Gene lists read by software from the paper's tables and supplementary files (Rummagene). Names were converted to human gene symbols, whatever the organism studied; row order is not kept.

Genes (94): CETN2, SPO11, ERCC6, ERCC1, BRCA1, NUDT1, APEX2, POLB, XRCC2, UNG, XRCC1, NEIL3, RPA2, RAD23B, POLD1, XPC, POLK, MBD4, CCNH, MUTYH, PNKP, ERCC5, CDK7, ERCC2, TP53, RAD51C, ENDOV, ATRIP, EXO1, TREX1, TDP2, EME2, GTF2H3, SETMAR, XRCC5, POLI, MSH3, RAD51D, FEN1, RAD52, UBE2V2, APTX, CHEK1, LIG3, PCNA, RAD54B, RRM2B, MLH1, MSH6, ATR, H2AX, HELQ, RAD18, RAD50, FANCD2, RAD17, POLQ, FANCL, HUS1, FANCF, RAD9A, FANCB, DMC1, APEX1, DUT, RECQL, POLL, PARP1, RPA1, FAAP24, FANCA, RECQL5, XRCC6, DCLRE1B, ERCC3, RDM1, FANCM, MSH2, ERCC4, DDB2, MGMT, MSH4, XAB2, RIF1, RAD23A, PMS1, RNF168, RAD51B, NBN, RNF8, ATM, PMS2, TDG, XRCC4
Column: 12864_2020_7222_MOESM8_ESM.xlsx-S7B-Supplementary_table_8B_List_of_DNA_damage_repair_genes_containing_core_promoter_variation
Caption: in the variant-located gene. With expression data from 53 genotyped human tissue types of 10,6**8**  S8. Core promoter variation in DNA damage repair genes

Genes (75): TIMD4, ATOH7, MYNN, CENPM, WDR36, MSMB, COL6A3, SYNE2, SCGB1A1, LSP1, DNAJC18, FADS1, CDC25A, FCER1G, CCDC88B, NKX2-1, OR8H3, TUBA3C, APOA1, OR5D16, ATG16L1, MEPE, PDZK1, CD40, PSCA, TAGAP, HEMGN, FUT6, GCSAML, DDA1, FGFBP2, IFITM2, C11orf21, CHI3L1, CCL21, NPC1L1, UBE2L3, F12, PDCD5, ITGAD, CYP2C9, C19orf33, TNPO1, CRTAM, SULT1A1, SLC25A44, GEMIN2, HAP1, PRIM1, MBOAT7, CLU, CCDC121, FAM177A1, UGT2B10, SMG8, IL33R, CA3, PON1, TUFM, CCL3L1, ADCYAP1, PROC, RGS1, PROZ, YDJC, TMEM258, FOXS1, PDCD1LG2, PF4V1, HFE, KLHDC7A, TYMP, HBB, COMT, F7
Column: 12864_2020_7222_MOESM9_ESM.xlsx-Africa-Unnamed_11
Caption: could be located in core promoter region. GWAS catalog (the variant depository database) contains 55,2**9**  S9. Disease-associated core promoter variants

Genes (55): CENPM, GCSAML, CYP27C1, FAM177A1, PCNX3, CD40, HFE, PSCA, CRTAM, FES, PRIM1, ECM1, OTOA, COL6A3, SMG8, MYNN, SULT1A1, ADCYAP1, IL33R, SORCS2, OR8H3, FUT6, SLC25A44, ITGAD, ZNF589, SYNE2, YDJC, UTS2, GPNMB, TMEM258, IGSF1, IFITM2, GPC5, TSPAN32, APOH, HBB, ATOH7, NPC1L1, PROZ, PROC, CHI3L1, MIA, TNPO1, LILRB4, MEPE, GPN1, TUFM, HAP1, PDCD5, FOXS1, HEMGN, LSP1, CHN2, PDZK1, SLC2A4
Column: 12864_2020_7222_MOESM9_ESM.xlsx-Africa-Unnamed_12
Caption: could be located in core promoter region. GWAS catalog (the variant depository database) contains 55,2**9**  S9. Disease-associated core promoter variants

Genes (83): TUBA3C, F7, OR5D16, C19orf33, GCSAML, MEPE, NKX2-1, PON1, ATG16L1, CCDC88B, DNAJC18, UGT2B10, PROC, TUFM, PDCD1LG2, MGMT, OR8H3, GLRX2, F12, C11orf21, DDA1, IRF7, PRIM1, ATOH7, HEMGN, SULT1A1, FGFBP2, ADCYAP1, KLHDC7A, PPIL1, PF4V1, COMT, SERPING1, UGT1A6, CYP2D7, MBOAT7, ARHGAP1, FAM177A1, RGS1, COL6A3, FOXS1, MSMB, HAP1, CLU, CD40, TYMP, FCER1G, FLG, PYCARD, CHI3L1, FADS1, LTBP1, CYP2C9, FUT6, MYNN, PROZ, GEMIN2, SHOX2, CCL3L1, LSP1, IFITM2, SCGB1A1, NPC1L1, CENPM, TNPO1, PNLIPRP3, SYNE2, WDR36, HFE, CCDC121, CDC25A, TMEM258, PSCA, SMG8, CA3, TIMD4, CRTAM, RSPO3, ITGAD, CCL21, TAGAP, ADAMTS13, INSL6
Column: 12864_2020_7222_MOESM9_ESM.xlsx-Europe-Unnamed_11
Caption: could be located in core promoter region. GWAS catalog (the variant depository database) contains 55,2**9**  S9. Disease-associated core promoter variants

Genes (32): CDC25A, OR8H3, SMG8, OR5D16, GEMIN2, CCL3L1, GCSAML, NPC1L1, MBOAT7, UGT1A6, TUBA3C, F7, ATG16L1, COMT, HFE, NKX2-1, TAGAP, CD40, FGFBP2, TIMD4, ADAMTS13, C11orf21, SCGB1A1, CYP2D7, PON1, SYNE2, CHI3L1, CRTAM, HEMGN, CCDC88B, PROZ, WDR36
Column: 12864_2020_7222_MOESM9_ESM.xlsx-East_Asia-Unnamed_11
Caption: could be located in core promoter region. GWAS catalog (the variant depository database) contains 55,2**9**  S9. Disease-associated core promoter variants

Genes (81): INSL6, PDCD5, SHOX2, SLC25A44, IFITM2, MEPE, ADAMTS13, CA3, DRC8, NLRC3, SULT1A1, LSP1, GCSAML, TYMP, KLHDC7A, CDC25A, MGMT, FGFBP2, ATOH7, CCDC121, HFE, YDJC, FADS1, CHI3L1, MSMB, F12, PON1, TNPO1, CCL21, IRF7, COMT, TMEM258, CCL3L1, PF4V1, DNAJC18, C19orf33, ITGAD, RGS1, CYP2C9, LTBP1, MBOAT7, GEMIN2, PROC, TIMD4, UBE2L3, CLU, DDA1, SMG8, F7, UGT2B10, FOXS1, SCGB1A1, NKX2-1, SERPING1, TUBA3C, TK1, CRTAM, PSCA, SLC25A24, WDR36, CENPM, SYNE2, PROZ, FCER1G, EVC2, FAM177A1, NPC1L1, CBL, OR5D16, HAP1, RRM2B, OR8H3, ATG16L1, TUFM, PDCD1LG2, CCDC88B, C11orf21, MYNN, PRIM1, HEMGN, CD40
Column: 12864_2020_7222_MOESM9_ESM.xlsx-South_Asia-Unnamed_12
Caption: could be located in core promoter region. GWAS catalog (the variant depository database) contains 55,2**9**  S9. Disease-associated core promoter variants

Genes (83): FADS1, TYMP, UBE2L3, MYNN, VSIG8, GCSAML, HAP1, COL6A3, PON1, C19orf33, FCER1G, HEMGN, UGT2B10, LTBP1, CA3, RGS1, TMEM258, FGFBP2, FAM177A1, KLHDC7A, PYCARD, PLEKHG1, SMG8, HFE, CRTAM, IFITM2, SCGB1A1, ATOH7, CCL21, TUFM, TUBA3C, TIMD4, DDA1, TCF25, COMT, CYP2C9, MBOAT7, DNAJC18, PF4V1, MEPE, PDCD1LG2, ATG16L1, TAGAP, PROX1, INSL6, APOLD1, CCDC88B, CD40, PROZ, ITGAD, CCDC121, PSCA, SYNE2, PRIM1, CYP2D7, CENPM, HBB, F12, TNPO1, OR5D16, CHI3L1, FOXS1, CCL3L1, ADCYAP1, OR8H3, SHOX2, PPIL1, CDC25A, LSP1, WDR36, SULT1A1, F7, NKX2-1, GEMIN2, NPC1L1, PROC, PNLIPRP3, MSMB, TREML4, YDJC, ADAMTS13, C11orf21, TK1
Column: 12864_2020_7222_MOESM9_ESM.xlsx-America-Unnamed_11
Caption: could be located in core promoter region. GWAS catalog (the variant depository database) contains 55,2**9**  S9. Disease-associated core promoter variants

Paper: PMC7706239 (part 6 of 6)
